Gene lists read by software from the paper's tables and supplementary files (Rummagene). Names were converted to human gene symbols, whatever the organism studied; row order is not kept.

Genes (6): NLRP3 NFE2L2 MTF1 DLST SLC31A1 ATP7A
Column: IJOG-2026-6453352-s003.xls-Sheet1-Cuproptosis

Genes (12): PDHA1 LIAS DBT LIPT2 GLS DLD DLST DLAT GCSH SLC31A1 FDX1 PDHB
Column: IJOG-2026-6453352-s003.xls-Sheet1-Cuproptosis_1

Paper: PMC12854168
